Paper: PMC11696030 (part 1 of 2)
Gene lists read by software from the paper's tables and supplementary files (Rummagene). Names were converted to human gene symbols, whatever the organism studied; row order is not kept.

Column: 41598_2024_84916_MOESM5_ESM.xlsx-120_GLS-related_genes-Table_S6_120_GLS-related_genes_for_KEGG_and_GO_enrichment_analysis
Genes (92): SEC14L6, GBA3, TMEM200A, SULT1C4, IKBIP, SLC22A2, SNX29, CLTRN, AGPS, LEPROT, FMO1, HNF1B, SLC5A10, CPNE8, DPP4, SLC17A1, CUBN, DAB2, PKD2, CCDC198, KLHL36, BIVM, UGT2A3, DRAM1, ANO6, CLCN5, KANSL1L, SLCO4C1, GALNT11, C2orf15, C5orf15, BLOC1S5, MTR, TGOLN2, ATP11A, PPP2R3A, AGXT2, PLEKHA1, CRIM1, ALPK2, RAB11FIP5, CFLAR, ARHGAP24, LRRC19, TNFRSF10B, ATXN1L, BICC1, FCHO2, ITM2B, CRYZ, SLC3A1, SLC15A4, ARSB, VCAM1, TINAG, MCFD2, POFUT4, WWC2, BKGD, TRABD2B, AFF1, BBS12, TMEM140, TCN2, MTRR, ESYT2, WASHC4, ZNF611, RHOBTB1, SMTNL2, ACAD11, SKAP2, TRIM38, SLC16A12, PKHD1, PICALM, SLC25A30, SLC16A4, TMED5, SLC22A5, ANXA4, JAK1, LRP2, CDC42SE2, SLC47A1, MYO9A, ENPEP, GALNT14, PTH2R, KL, HAVCR1, ANKRD13A

Column: 41598_2024_84916_MOESM5_ESM.xlsx-120_GLS-related_genes-Unnamed_1
Genes (20): GAD1, GLUD1, ASPA, GFPT2, ALDH4A1, GLUD2, L2HGDH, PPAT, CPS1, AMT, GFPT1, GCSH, GLUL, DGLUCY, DLD, CAD, GAD2, GCLC, GLS2, FTCD

Column: 41598_2024_84916_MOESM7_ESM.xlsx-CESC-Unnamed_7
Genes (570): MUC5AC, KLK3, TRIM31, KRT73, CLDN3, DKK1, UGT1A4, MMP10, GABRA4, MOGAT3, TRIM43, VRTN, CST5, NPIPA2, PNMT, CIB4, FABP1, PHGR1, GRIN2A, PENK, MRC1, SPIB, CRYM, ETNPPL, FN1, ZNF648, GFAP, PLPPR5, DSG4, MSMB, PNLIPRP2, SFTPA1, SCGB2A1, RTP3, TENM2, SLC38A4, LHX9, BNIP5, SNX31, STUM, SCN9A, CALB1, SLC2A2, LY6G6F, TRPA1, MORN5, POSTN, GAS2L2, NXPH2, BMP5, GREM1, ALPK2, LRRN4, NKX2-1, PHF24, BEST2, GNAT3, NXPE1, SLC6A2, KRT72, DDN, AREG, LCN2, SPAG6, LRTM2, WFIKKN2, GLYATL2, MYPN, NELL1, NEUROD1, NEUROD2, PDZRN4, INSL4, IL1B, MSLN, IFNL4, C9orf152, SYNPO2, TF, PLEKHD1, VCAM1, CYP4B1, CRLF1, ST6GAL2, LCE3E, HTR3A, ACTL8, UPK3A, SLC15A2, CLEC4M, SPATS1, PGC, VSIG10L2, STYXL2, TM4SF20, COL19A1, DDX53, CAV1, NRCAM, C4orf54, FAM81B, PRSS33, STAR, CFAP276, FST, NT5E, CHGB, KRT13, PLEKHG7, BMP3, ASPNAT, GLS, MT1M, PTGS2, DYNAP, MYBPC2, TEKT2, IL17REL, FREM1, MC5R, OLIG1, PSCA, DES, GAGE2A, SPATA31F3, FABP4, ENPP6, CIMIP1, IL33R, HTR3D, INHA, ZP4, B3GALT2, CYP26A1, CYP2C19, ZFP42, PSG1, IL20, KRT33A, IL24, LUZP4, PIGR, CYP2A13, SPRR2G, CAMKV, KCNJ18, SORCS3, CHRNA6, CCL21, TRABD2A, ROPN1B, SPINK1, IRX1, TCF24, PKNOX2, NRXN1, FOXI1, SERPINA10, ASB18, CXCL8, TNNC1, CDX2, SULT2A1, NDST4, NTNG1, LAMC2, DLX2, NUPR2, CGA, ANKFN1, MAGIX, MT4, DAW1, CSF2, FAM240C, ALOX15, MMP1, COL9A1, SRPX, ALPG, GALNTL6, MUC17, THSD7B, MGAT4C, OPRM1, KREMEN2, HTR1B, TMEM200C, MYH1, CAPSL, ZNF536, KCNA6, BPIFA1, DRC1, IL38, GAL, KRT20, SST, APOH, LDLRAD1, IL36B, ALDOB, PGPEP1L, TENM3, LRRC3C, VTCN1, TTR, NKX2-2, FILIP1L, HCN1, RALYL, HGD, IL31RA, SLPI, GSTM1, ISX, SLC22A7, ELFN2, TUBB2B, LIPG, TRIM71, CCBE1, ADTRP, BEND4, DAPL1, SERPINI2, TMEM213, NR0B2, STAC2, GUCA1C, GALR1, SIX3, PIK3C2G, OPRK1, LHFPL7, SLC26A3, MYOD1, TAFA4, HHIP, KLHL4, KCTD8, ITIH1, NXF3, CP, SLC38A8, DPYSL5, SSX1, FXYD4, NLRP10, ARMC3, CROCC2, ANXA13, AMIGO2, NLRP5, LCE2C, L1TD1, CT83, CST4, BLOC1S1, MMP26, CDH15, OPN4, KRTAP19-1, ARSF, GPR78, PRSS2, FABP12, FGF4, SNCB, SPINK8, PAK5, BARX1, AZGP1, CYP4Z1, ANKRD1, TUBA3E, TSPEAR, PPARG, SH2D5, KRTAP2-3, ACTBL2, SLC13A2, TDRP, CPN1, MYT1L, WDR38, NEU2, FMO3, PDE3A, AGBL1, REG3A, ELF5, NPPC, PKHD1L1, LCN15, ENHO, TRIM72, UCN3, PRR9, AMBN, BCHE, NRG1, CPB1, SOX17, PSG6, THBS1, SULT1E1, TFF2, CLIC6, MEP1A, FDCSP, TBX20, GPR12, NELL2, TEX35, CYP2B6, C19orf81, IL1A, SLC6A15, SFTPC, ERN2, NAP1L2, PLA2G2C, CXCL17, SLC5A7, TNFRSF11B, LCE3D, SLC7A10, APOA2, MAB21L1, SLC6A19, CACNA1I, ISM2, HCN4, URAD, A1CF, TFPI, ANKRD33, TINAG, KCNB2, TDRD12, LIX1, MAGEA4, COL25A1, MUC1, LRRC19, CRNN, CDH13, THBS2, CWH43, TUBA3C, EFNB3, LRCH2, KRTAP3-1, SAMD7, PCDHGC5, FGF5, PTHLH, RPE65, DRC11L, C6orf15, AOC1, SCN4B, CES1, DYDC1, IGF2, SFTA2, PLA2G4D, POU6F2, MESP2, MUC7, TMC5, C8B, LGR5, ANKS4B, ANKRD35, KRT6C, RPRML, SPDYC, MYH4, SCGB1D1, CDH17, MARCHF4, CAPN13, TFF1, DEFA5, CCDC33, DDC, KCNK15, AQP5, DNASE1L3, PSG4, HMGA2, PIRT, ATP6V0A4, C1QTNF4, ADH1C, ACTG2, TSPAN8, FOLR1, MPV17L, MAGEA12, RNASE10, SLC17A4, EPPIN, SMIM22, PLA2G12B, LBP, LRP4, WFDC8, XAGE2, MMP20, DNAAF6, RGSL1, SMIM43, FGF19, NT5DC4, SPDEF, SPANXB1, ZMYND10, MYH16, ACTC1, INSM1, IL1RAPL1, TESC, DSCAM, GABRA5, CLDN6, PSG5, SHISA3, DEFA6, ATOH1, PKLR, C10orf90, SULT1B1, MAS1, DRGX, DLK1, PCK1, PLA2G10, C11orf86, DMRTC2, TAAR1, INSYN2B, DSG1, CHRNA4, GKN2, GLOD5, MGAM2, MYL11, MUC6, CFAP90, TTYH2, ALPI, GSC2, SPATA31F1, AQP2, FCGBP, LGI3, BPIFA2, SEMA5B, PDE6A, REG1B, KRT27, STMND1, RTBDN, WFDC6, CALCA, AKAP19, CYP2F1, MYOZ2, SCGB1D4, RARRES1, SUN3, SERTM1, ADAMTS1, CAPZA3, LAMA1, LCE3A, GOLGA6L7, TENM1, PRSS56, SLC29A4, CHRNA9, TAGLN3, MAPK4, RDH12, LCE2D, INHBA, GRIN2B, TYRP1, CATIP, CYP2C18, MSRB3, RNF182, BPIFB1, PNLIPRP3, TUNAR, DNAJC5G, PLEKHS1, CARTPT, NOBOX, HAO1, VEGFC, CFAP95, REG4, PTX4, SCGB1D2, VWA5B1, ADGRA1, RTL1, CT45A10, IL33, S100P, CLC, DLX1, SEPTIN14, C4BPB, BBOX1, KCNA2, IFNK, KCNQ5, LAMA3, WFDC2, VIL1, SCN7A, KRT84, FOXJ1, HOXC12, XIRP1, PMP2, PPP4R4, LYPD2, IGFALS, RNF180, CRISP3, KHDC1L, LHX1, CA10, HSD3B1, SSTR2, NR5A1, SLC7A11, IGFBP6, ZNF98, MUCL3, CCDC60, ARC, KRT77, H2AC18, FRMD1, LGI2, NPPB, MESP1, ANKRD30A, PPP1R3C, LRRIQ4, SMOC1, PRR32, NID2, ALX4, SLC5A8, BPIFB2, HTR2A, LYPD8, H2AC19, FXYD2, ANKRD63, CHST2, SLC28A2

Column: 41598_2024_84916_MOESM7_ESM.xlsx-LIHC-Unnamed_7
Genes (2311): TMEM156, LDLRAD3, ADGRA2, AASS, NEFL, ZNF135, CLSTN2, ITGB8, SLC34A1, C16orf86, GLS, CYP2C9, TNNT2, H1-1, LAMP5, GCG, IER3, DKK4, IL22RA2, PEX11G, CYP4A22, MFAP5, CDKL2, NR1I3, SLC13A2, EDA, CNTN4, PDP1, TNIK, APOC1, CRYAA, AMBN, TTC9, MUC1, ATP10B, ATP13A4, DNTT, AIM2, GPC2, PRODH2, IL20RA, KRT6B, CRABP2, CHST3, ANKRD7, RXFP4, HPCAL4, MT1F, CYP4F8, SLC16A11, C14orf132, GALR3, PGAP4, GSTA5, HMSD, GPR63, CACNG6, GLP2R, GLRB, PKP1, BPIFB4, KLK2, NKX6-3, KCNQ3, RGN, TTR, KCNJ16, ZNF610, ZNF320, FOLR1, HTR2B, VSIG10L2, NXPH1, ETNPPL, PRSS12, RHOBTB1, MYH3, PRSS16, EXOSC4, SLC16A12, GYS2, BHLHE22, CHGA, TMEM63C, NALCN, RHOF, B3GALNT1, ADIPOQ, WNT2, CDC42BPG, GIPR, ITGA3, NLRP14, RPL3L, RAB38, SEPTIN14, BEST3, PCDHA10, C8orf34, TANC2, RBM11, FAM181B, RIDA, CREB3L1, KLK13, SLC9A2, AQP8, FGF1, LEFTY2, PAK6, ZNF93, ZNF117, CGAS, FUT2, LHFPL3, TBX4, KIF15, CCL16, SOX21, IL17REL, ANGPTL7, ALDH1L2, POF1B, POPDC3, SLC52A3, ST18, RGS4, C10orf90, TCN1, CIMAP3, SLC26A9, WNT7B, DTX3, RCL1, HMGA2, TEX15, CACNA1G, MTHFD1, MAP3K21, POM121L2, UST, SORCS1, FGF4, PRELID3A, GSTP1, FAM240C, IFI27, SLC24A2, SH3YL1, GAS7, PASD1, LPAR3, PLCD3, ABCG2, SMIM10L2A, HTR2C, AKR1B1, PRAP1, ERVV-1, ADAMTS3, IL17RD, GADL1, ADAP1, SIM2, DEPDC7, EPB41L4A, MMEL1, TMEM200A, SORCS2, ADGRB3, CYP11A1, FAM153A, TM6SF2, ABCA8, PDK4, IDO2, TRPM3, TSPAN15, IGF2, RASGEF1A, HOGA1, SPRED1, PLD5, MARCHF3, VGLL2, PCDHA4, EPN3, HCAR1, OR2H2, GALNT4, CLCNKB, PAX3, PRSS1, MNX1, H2AC11, PCNX2, RNF182, GRM4, GABRP, BIRC7, STPG3, RGMB, DLX5, SLC46A2, OVOL2, LAMA3, DBN1, HOXD11, PLPPR1, NKAIN4, SFRP2, FOXD1, PROKR1, AZGP1, DRP2, CCR6, SOHLH2, GRM3, SOX11, SKAP1, ABCB4, ZNF560, CIMIP2C, KRT78, FCGBP, PRKG2, FAXC, ASB11, PRODH, CCL7, FAM9A, CYP8B1, CXCL5, UHRF1, CXorf66, ABCB11, PDE11A, CDH17, FAM227A, GAST, LIF, PSAPL1, SLFN13, SPACA4, CLIC6, ADAMTS12, LRRN4CL, PKNOX2, C8orf89, MUC13, CCDC160, CLMP, ZNF532, TXLNB, CER1, BLM, MAGEA8, DDN, ACSL5, BMP8A, DSG3, FAM117B, SHISAL1, JHY, GABRB3, THBS2, NPHS2, FTHL17, KCNG1, SLC25A24, COL2A1, KLK4, APOBEC1, IGFBP5, UNC5B, PSORS1C1, EEIG2, PIP, TCAP, SCRN1, WNT1, PRUNE2, NXPH4, TRPC3, CBLN2, GAD2, CXCL3, DKK1, ISL1, GRID2, GPAT3, ZNF391, DMBX1, GAL3ST4, ASTL, ISYNA1, SERPINB2, DPYSL3, LRRIQ1, ZNF415, AXIN2, TERT, SRD5A2, BOK, XKR4, GBX2, RNF150, TAS2R31, FOXJ1, HMX3, ZNF430, UCP1, PLEKHH2, KCNA2, SPINK4, CRISP3, SUSD5, PROZ, TMEM61, PCP4, PLPPR5, RHBDL3, CDH10, PCYT1B, KLHDC8A, PCDHB7, CRYBA2, NLRP2, FREM2, SPINT3, SEMA6A, GLYATL2, SLC17A3, BMPR1B, CYP1A1, HRK, KCNQ5, RNASE7, CNTN1, TMEM130, CYP4A11, CD109, ISL2, MNDA, ATP4A, FNDC5, SINHCAF, TMCC2, RRAD, GPR25, ZNF827, SACK1B, ARL9, PLA2G4A, ACSM5, PCDHGB7, GLIS2, DNASE1L2, MAPK15, KRT19, GJB7, BSPRY, PTPRT, CALHM6, DPYSL5, CCN4, NBPF6, LRRC18, C1QTNF3, HDAC9, LTBP2, LINGO2, FXYD2, AJAP1, PLA2G4D, ANK1, PLPP2, CFHR3, SPTA1, GRM7, ANO9, OR2AG2, HFM1, ALOX5, IGFBP2, DEUP1, SLC6A13, GALNT7, RASL11B, MAEL, RAP1GAP2, PLAGL1, LRRTM4, TSKU, PFKFB3, REG1A, GLI2, VCAN, CYP19A1, ANKRD34B, COL1A2, EFHC2, SH3GL2, NHS, FOXD3, SPTB, SLC13A3, LYNX1-SLURP2, SYN1, EHF, ARX, MUC5AC, UNC13D, DEFA4, NEURL1, TNNT1, TOP2A, CYP11B2, HMX2, CD164L2, ZNF860, PNMA6F, NHLH2, CACNA1D, ARHGEF38, CST2, CST6, AQP10, CPZ, PIWIL4, RTL1, PON3, SMIM22, MAGEA4, NLRP4, EN2, ADAMTS20, PMEPA1, MYCN, ZDBF2, REG3A, IGF1R, HYAL4, SYT13, MUC3A, SLC25A34, PDE1A, ACOT11, SEL1L3, OVOL1, GRIP1, ANO4, EPHX4, ASPDH, RETN, GPX5, DUSP26, APOA4, TRPV4, FLNA, KRT20, IBSP, SPAG6, FA2H, CHI3L2, ST6GALNAC1, DLK1, FZD10, ACER1, LHX5, SLC17A8, FGFR2, AQP6, CEACAM6, CPXM1, PRKAR2B, CTSK, BNIP5, MT1M, PAPLN, OR51B4, MRGPRE, MISP, PCDHGC4, NMNAT2, KCNK12, EGFL6, KLK10, PCDHGA12, SLC22A12, SRPX, DMGDH, SLC22A11, LDHD, ZFP57, ALX1, SMC4, GAPT, PAK3, NPFFR1, TAT, IVL, RASAL1, TTYH1, LANCL3, TRIM72, KCNQ4, LPA, RAET1L, ZIM2, ARHGEF25, SLC41A1, PRIMA1, TPPP2, CCDC33, COMP, MT1B, TEKT2, MUCL3, FAM3D, MUC20, CAMKV, NIBAN1, MINAR1, COL12A1, NPY5R, JAG1, CIP2A, MLF1, SLCO1B3-SLCO1B7, IL11, LCN1, SP8, PTHLH, ENTHD1, ACSS3, PAOX, TGFB2, CHRNB2, SGSM1, CCDC177, KCND2, SPACA6, ZNF888, GLI3, TUBA3E, GALNT12, H3C2, IGF2BP2, PRTG, MMP14, LRRN1, SPACA7, TLX1, TMEM125, TENM3, ERVV-2, ZMAT4, SCGB3A2, CAMK2A, SH3GL3, ESRP1, SEMA6D, FAM81A, TWIST1, EVC2, PCDHB8, IQGAP1, IGSF11, SOX4, LRFN4, KCNS3, TREML1, ARMCX2, RUNX2, THSD4, MFAP2, PTF1A, C1QTNF8, ALDH3A1, ALKAL2, GEM, ANK3, ZNF738, ATP6V1B1, PRR32, PI3, KIF18A, TYRO3, FMC1, SLCO1B3, SLITRK1, MUC5B, PRTN3, ZNF157, MAGEB17, PLAC1, GNMT, FUT3, APOA5, TMEM256, ADGRG1, MFSD6, SERPINB7, SH2D3A, CST5, ELAPOR2, GP2, CTNND2, METTL24, EN1, L1TD1, DSG1, ENPP7, C9, TGM3, MCIDAS, LGALS9B, NPBWR1, SPINT2, EQTN, CNKSR1, NKX2-8, MMP1, MYH13, XKR6, NELL1, HS3ST1, ASCL5, NWD2, PNPO, GLYATL1, PCK2, C8orf88, KCNK15, TIMP2, SULF1, DDX43, RTN1, SLC10A4, EYA4, PRPS1L1, H4C12, OXTR, ENPP5, DLL3, NEB, COL16A1, CIMIP5, TRIM63, ACE2, PCDHGC3, ZNF347, RXRG, PDX1, ADI1, AP3B2, CCR8, ADORA2B, PNCK, FRMPD2, REN, PRAC2, LCA5, SLC22A6, CTHRC1, DRD1, KRT83, MAGEC3, CYP3A43, CDR2L, UGT1A8, FCN2, DCHS2, SLCO6A1, SLC22A15, UNC13C, B3GNT7, ATOX1, SLC9C1, TACSTD2, DAPL1, SPINK13, ARMC3, GRPR, GYPA, KCNK2, FOXC2, FBLIM1, CHST11, CDCA7L, SMKR1, MRC2, CRLF2, BMP5, PRSS56, SFRP1, SAMD12, PSG8, GPT, MROH2A, ANXA3, LEFTY1, SLC5A6, ADAM32, PCDHA12, ZNF385D, SLC35F2, CENPF, B3GNT3, KLK7, GRAMD1B, SLC34A2, NAT2, PRSS21, SIX2, COL21A1, IDNK, LRRK1, HOPX, SPINT1, CD80, VSIG1, SLC35F3, C6orf141, OBSCN, GOLGA6D, FOXF2, HNRNPCL3, CORO6, BTNL8, QSOX1, TBX20, WNT9A, MEIS3, MACC1, EZHIP, ALKAL1, FTCD, GABRG1, PTPRQ, CPNE4, DNM1, ARNT2, ANKRD18B, DLX3, SEMA3C, CHST10, ZNF730, CBARP, FAM81B, TREH, RSPO2, SLC22A4, CTNNA2, PXMP2, SFRP4, CEP55, CCSER1, GLOD5, CERCAM, UGT1A4, SLC17A1, B3GNT9, SULT1C4, CHD5, TUBB3, SPRR1B, CHRNA7, SLC22A1, CCDC74B, ADRA1D, ACAN, B3GALT5, HSD11B1, OLAH, HORMAD1, SMPDL3B, LY6K, PLAAT5, SERPINB4, SPEG, PLPPR3, CPLX2, TMEM35A, AKAIN1, ANOS1, CUX2, OXCT1, CFAP300, ACSM2A, ALPI, SMIM32, GCNT1, GREM2, ALOX12B, MCUB, BCL11A, IRGM, BICDL2, SDS, CACNB1, DEPDC1B, IGDCC4, TMEM150C, CXCL14, ZNF556, OTOP3, CEACAM5, APCDD1, SPACA1, GPR27, MCEMP1, ERN2, PRAME, TSPAN19, RHOV, DNER, SBSPON, CDO1, CLEC5A, PKDCC, ACTN3, CHIT1, SYT8, HPR, IL21, FOXL1, CRMP1, SLC16A9, CEACAM7, NALF1, TMEM72, BNC2, CLDN18, GUCY1A1, NCCRP1, MBOAT4, CLRN2, FUOM, SLC9A3, HSPB7, NCR3LG1, EPYC, SULT1B1, PODNL1, MMP8, CCDC9B, BICC1, SALL3, ANGPTL5, PAGE4, SEC14L2, IL1A, LCNL1, MYB, XAGE2, ITGB6, MEOX1, F12, IRX2, C3orf52, PNPLA1, MIOX, TUBAL3, FGF20, PPP1R1B, GABRA3, ADGRE2, CYP24A1, LONRF2, KLRF2, GRM6, PCDHA7, ZDHHC13, TTC36, KRT6C, GABRA2, C1orf94, TPBG, LAMA1, EGR4, OR12D1, LMX1B, NOTUM, MYO3A, DCDC2, PCDH9, GOLGA6L7, SLC27A5, TMEM132C, SAGE1, STMN4, SERPINB3, ZSCAN23, VWDE, PLEKHD1, NR0B1, VWA5B1, FITM1, ZNF711, NRXN3, FZD7, HAPLN1, RHAG, SSTR3, INPP5J, HCAR3, APOC4, TMPRSS15, MMP7, KEL, ARTN, ALOXE3, SCN3B, DUOXA1, PTGDS, LCE2D, RTP3, CR2, CD207, SEPTIN5, FRAS1, ZNF665, KCNS1, LGALS9C, SPON1, F2RL1, PYDC1, FOXL2NB, KRTAP1-1, EPO, CSMD3, GPR78, MT2A, ADAM22, LGR5, TRIM59, UBE2U, HUNK, PROM2, TDRD5, HTR3A, P2RY4, SLC6A3, MASP2, GSTZ1, HSD17B8, CA12, PNMA8A, IGSF5, TFAP2A, LRRC15, EPS8L1, CYP2A7, CTXN1, TAS2R5, ZSWIM4, SLITRK4, FRMD7, C6, FOXN1, PRAMEF17, ODF2L, CXCR2, SNCA, LBX1, STK32A, ASB4, TENM4, COL24A1, ENTPD3, THSD7B, ADHFE1, SLC23A3, C8A, DOC2A, HNF1B, TST, IZUMO4, SSTR1, LOC102724971, IL9R, PTPN13, CRYGN, RAB6C, TG, SLC5A1, BCAT1, FRRS1L, PPP1R3G, CFAP95, MYH2, GCSAM, ACP3, SPAG17, HOXB13, GJA3, DRD5, PCDH7, DUOXA2, PRSS41, LIMCH1, PCDHGC5, SNPH, ALAS1, COXFA4L3, ANKRD18A, MXRA8, POLN, TOR4A, CRCT1, SLC7A4, FBXO41, CLIC5, PAX6, HAMP, SCTR, C2orf15, CCIN, MYH15, GPR20, UBE2QL1, ADAMTS14, NIPAL4, PLXNA3, NXPE3, PLTP, CREG2, MALRD1, LDAF1, KIRREL1, ALDH2, SLC30A8, PTGS1, LRRC38, SFRP5, SBSN, NMU, NTNG1, BPIFA1, SOD1, EFNA5, TMPRSS7, CES2, C3orf80, ALDH3B2, ANKRD33, ARFGEF3, H2BC26, CTH, ANTXR1, BUB1B, NAIP, PHGR1, ITIH5, PSMA8, MYEF2, IGF2BP3, TMPRSS3, TGFA, CLXN, ADGRF4, ADRB2, SSC5D, ZNF83, ADAMDEC1, PLAAT2, MEDAG, PLXNB3, FHDC1, MOGAT2, MGAM2, FDCSP, CALCR, TEDDM1, NMRK2, SEC14L6, SLC6A15, ASPSCR1, STK33, OR2H1, SERPINE2, ELAPOR1, SPTSSB, H2AC8, SYNC, FAM246C, PTX3, SUN3, PRL, GJA10, ARHGAP40, TSPAN2, SLC24A3, CPEB1, CDH12, RUBCNL, CYP2A13, PRR20G, DPP10, GDF10, FGF23, FNDC11, S100A3, PLP2, KIRREL3, ARHGAP28, IGFL2, LAMB1, OLFM4, BMP7, PRR5L, CRACD, KCNG3, DNASE1L3, PTCHD4, ACP7, SORD, MECOM, SCN2B, SMR3A, GCNT3, PTGS2, GCAT, ANKRD30BL, NOS1, SLC28A3, GLS2, ALDH1L1, CWH43, ACADL, SRARP, CDX2, MXRA5, KLK11, NKD1, FANK1, TUBA3C, PNMA2, SLC10A1, HGD, DLGAP5, C1GALT1C1L, LINGO1, SEMA3E, NBEA, LCAT, ABHD1, MEX3B, HOXA11, OR14J1, CLCA1, ZNF525, EDDM3A, SPRR1A, UGT2B7, SPATA12, TNFSF15, SUSD4, CCDC196, GOLGA6A, EPHA5, AVPR1B, CTSE, SERPINC1, DMRT2, SRPX2, TECRL, ADGRE3, SMIM31, PERCC1, DZIP1, CACNG4, NTRK2, GSTA1, NTM, PRELP, SMARCD3, SEPTIN4, RGS7, SIX3, TERB2, IL4I1, CLC, SCG2, MAB21L1, PTGIS, PRICKLE1, OBP2A, DNAH7, UBXN10, GPR173, MCTP2, SLC13A1, CENPX, BRDT, AMTN, GJB3, CYP2A6, PEBP4, FBN2, PEG3, KLF5, SNCAIP, OR10Q1, TMEM51, TDRD1, STRA6, CSGALNACT1, ADAM12, NKX2-5, PKM, SACK1F, YPEL1, CILP2, ABCC1, MROH2B, APLP1, ITPR3, PRRX1, RNASE3, PLEKHS1, C19orf73, GLIS3, ATP2C2, SPDYC, UBASH3B, PLPP4, TFAP2B, GLIS1, STEAP1B, TLR10, C2CD4C, CYP26B1, CACNA1I, FBLN2, SELENBP1, GPR119, SYT9, TNFRSF11A, HPSE2, COL10A1, MYO10, GLYATL1B, SLC4A11, TMEM132A, RFLNA, HPX, SPHK1, ARID3C, C20orf204, C3orf85, TEX13D, NHERF4, FBXL2, KHDC1, COL5A1, CFTR, SLC7A1, HID1, OR4K2, TTC39A, ANKRD37, PCDHA3, TPRG1, EVPL, LECT2, MUC12, CLPS, ZNF714, MUC6, USH1G, EXPH5, GPR84, CYP4F2, CATSPERB, OLIG3, PRSS8, PLA2G4E, CR1L, PYGO1, PRR15L, PDGFD, INSL4, KIF3C, TMTC2, RASSF9, GSTM1, RGS11, MYH7, GPR160, PDZRN3, OSBPL10, GLYAT, CHRNB3, PROM1, PAK5, GCOM1, MT1X, C1orf87, CXCL6, ERFL, GPR161, ACOT6, TMC5, HEPACAM2, CKMT2, RNF17, SH2D7, RBPJL, TRIM46, PSCA, SLC6A2, SLC12A2, CYP4F12, COL8A2, CASP14, POU3F2, ELF4, MRGPRX3, BTNL3, TAS2R60, ACOD1, AQP9, LGALS14, TMEM163, KCNE4, CA4, PROK1, DISP3, CMA1, RFX4, MORN3, UGT1A3, DNAI3, PELI1, RAB42, KRTAP10-6, PWWP3B, MAP1A, ILDR1, CYP1A2, TET1, KIAA1549L, AR, SPOCD1, FZD2, APBA2, TRIM60, SAPCD2, DBNDD2, XIRP2, C1QTNF9, ELOVL4, PSORS1C2, HORMAD2, CADPS, MSC, ASPNAT, SLN, GLI1, HCN1, SNAP91, SDR16C5, SPIRE1, LMOD2, SPIB, CLGN, SLC12A1, CBLN4, ANKFN1, LOC102723407, CBR1, STAC2, SLC45A2, HLF, GJC3, MAGED4B, KCNH3, F3, RDH16, ANLN, BLACAT1, LDOC1, IZUMO1R, PLD4, CHRM1, SFTPB, STIMATE, FMN1, UGT2B10, KRT16, COL14A1, CACNB3, SMIM38, RDH5, DHRS2, GUCY2C, XYLT1, KCNA6, DLGAP1, ATP6V0A4, RAB36, GLB1L2, AK5, KRT17, TBX18, KRT79, DRD2, DSG2, FAM216B, MTNR1B, CATSPERT, BOLL, EBP, NTNG2, SLC38A8, SLC6A17, MAGEL2, DCXR, PCDHB10, FOXE1, HS3ST6, ADH4, ISLR, DEFB132, DUOX2, AADAT, PCDHA8, CA8, CYP2E1, KRTAP4-1, TLR5, LRRC8B, MAP7D2, BECN2, FAM47C, ADARB2, ACKR2, TKTL2, FCHO1, PRAMEF2, MAPK13, MS4A10, PCDHA2, TFF1, RGSL1, SMIM36, HAAO, MITF, TBX3, GUCA2A, RPRML, NRXN1, FABP2, PHEX, ZG16B, PDE5A, PVRIG, LIPH, OSM, VIPR2, MEP1A, TULP1, RAB19, TM4SF19, ADGB, SYT4, NEFM, ABCA12, DMKN, FOXP3, MELTF, CALB1, AARD, EGF, DSC3, CSF2RA, MLLT3, B3GALT2, CA9, HOXB9, FOXO6, DUSP4, CALML3, WNK2, FBXO31, FAIM2, COL1A1, ULBP1, CDH22, GADD45G, GPR62, HLA-DQB2, DEGS2, GRIA2, MYBPC2, ST6GAL2, GABRR1, PTGER4, GAL, CASP5, VSTM5, DLX1, PMAIP1, EYA1, CXCL1, MAB21L2, SLC1A5, SMIM9, ERP27, CNGB1, LYPD6B, IL2RA, VTCN1, PIMREG, KLHL29, MYBPHL, B3GNT5, SLC3A1, LRRC4C, PTPRZ1, ALX4, PKD2L1, ACSL6, KCNH5, BHLHE41, DCLK1, CDCA7, HCAR2, ZPLD1, PTPRE, MMP10, LUZP2, ZNF439, SCIN, NKAIN3, SLC4A3, ERBB4, STYK1, SLC30A2, ZNF354C, CLRN1, KCNJ13, ZNF677, LGI3, GIP, PRR5-ARHGAP8, SPATS1, TNC, UGT8, MOXD1, RHBG, HS6ST2, GPC4, FIBIN, SMIM23, CDK5R2, OR12D2, CLEC6A, EVC, MCF2L2, STON1-GTF2A1L, ASS1, ST6GALNAC5, HAVCR1, FHIP1A, PPP1R36, PTCHD3, PRRX2, RAB27B, COL11A1, ZNF280A, DHRS4L2, ARHGAP36, NDUFAF8, ADAM28, MS4A8, PPP1R14C, MAPK10, FCGR3B, SACK1C, CFAP221, CTBP2, SHOX2, CCDC80, KLHL4, PELI2, LRP12, DACT1, PKP3, NDP, ARL14, EML5, KCNU1, SMR3B, DMRT1, SNURF, FGF2, CADM3, C6orf132, CERKL, GFY, CCT6B, PCLO, PCDH20, LPAR2, PDPN, EREG, TRPA1, SPRED3, TPH1, CYP39A1, IGFBPL1, S100A14, ZNF578, FABP1, SYNDIG1, HTRA3, ARHGEF10, NPW, ZNF469, CA5A, XAGE3, MACIR, BHMT, PKHD1, SALL4, PFN3, VGLL3, ADIG, EGLN3, BARX2, SSPN, CHST5, TMC4, C2CD4A, OR7C1, FSIP1, S100A7, RBP5, MAMLD1, RNASE4, XPNPEP2, SPMIP10, SLC14A2, IL21R, HAO2, CDH6, MPP2, SLC25A36, SLC38A1, GPR50, PRPH, ACSM2B, UTS2B, RTKN2, OTOGL, TMEM229A, APOF, ECT2, UCHL1, FAM171B, PCDHB2, MAP9, CCDC8, POSTN, CDH16, CD177, ZP1, ACAA1, KIAA2012, ETNK2, LGI2, AGR2, RASSF10, MMP16, LARP6, AMACR, ALPG, CYP2B6, HGFAC, CNTNAP5, AFAP1, SCARA5, NTS, CAPN6, CA14, ERFE, BNC1, POU2AF2, GLUL, MFSD6L, CST4, HHLA2, CHST1, RBBP8NL, GRID2IP, LYPD1, ZFP92, GAGE1, ECM2, COL7A1, TNMD, GPRIN2, MCOLN2, ANXA8, FGF19, FAP, PLBD1, ST8SIA3, CDS1, RGS2, KPRP, CLDN2, FAM90A1, GAP43, PRSS2, PHLDB1, TCEAL5, SHISA9, RAB39A, ZNF239, ZDHHC19, ABCB5, ISX, ECEL1, LRP8, FGFBP1, NCK2, SLC47A1, USP44, MMP13, ANXA8L1, GOLGA6C, ZIC5, NCEH1, PLA2R1, IFI6, SP5, TRPC7, EPHA3, HSPB9, FGF5, IGFN1, PLEKHG4, KIF14, PFKFB1, PLEKHB1, TTK, SHF, SPRR3, RASL10B, PCDHB6, SLC6A5, PITX2, SAA2, EFS, DMBT1, TKTL1, LPO, ADH1B, CDH7, ADRA2A, COL6A3, GRHL2, ADCY8, RANBP3L, AADACL3, BHLHA9, HBQ1, CEP295NL, ELOVL7, XKR5, SEZ6L, IGSF3, VEPH1, SLC6A12, HTRA4, HAP1, TRDN, FMO3, FBXO47, AGR3, SCD5, PTPRS, PPFIA4, INSL3, CLDN6, GAS2L3, GCGR, PRPH2, SEMA3A, ARHGAP8, MMP2, ABR, EBPL, CILP, TNFRSF11B, ANKRD20A1, TMSB15B, OCA2, PITPNM3, ZP2, CTNNA3, DLG3, CCKBR, KCNJ8, RHCE, ASCL1, EPCAM, IAPP, LRRC66, DHRS4, BPIFA2, MMP9, MARK1, PENK, OPRPN, PTGFR, PLEKHG4B, HNRNPCL1, FRMD3, ADH6, MTCL1, PHETA2, FAR2, HCN4, SLC7A10, TFAP2E, FAT3, STMN2, FGFR1, NEBL, ATP8A2, CD1A, SELE, SEZ6, NSUN7, DKK2, KIF5A, GGT6, NNMT, L1CAM, ATP6V0D2, S100A11, NAV3, SGCZ, PCDHAC1, CDHR4, RGS7BP, SLIT2, PPP2R3A, TRIM74, PAQR5, CHRDL1, EPGN, POU2AF3, RHOXF2B, ZNF534, ZG16, KLK6, TMPRSS4, FRMD5, DNAH2, QDPR, TMEM252, SLC6A6, C1orf116, RGS1, BACE2, PLXNA4, SOFU1, RAG1, BEND6, LEP, COL3A1, ARMC5, KLHL14, PACRG, CCDC74A, ETFB, ESR1, CDH3, ZNF486, HRH2, DNAAF4, NTRK3, SAA1, FOXI3, ZNF488, SPANXB1, NCAN, SACK1E, KLC3, DNAJB13, EMB, TNFAIP6, MCOLN3, DDR2, MMAB, FUT4, EPPK1, SFTA2, FSIP2, ZNF431, TCF24, SLITRK5, TFF2, NPTX1, ZNF737, TMPRSS13, RERG, GALNT5, DAGLA, EPHA6, RAB11FIP1, CACNG1, DIRAS1, SSBP2, CAPN13, PRSS33, TMEM158, ITGB4, DMRTB1, KRT13, CYP2W1, TC2N, TM4SF20, FGF11, CDCP1, PF4V1, IGSF9B, AICDA, CLDN11, SLC16A2, GDPD2, SLITRK6, ANKDD1B, ACTBL2, FMOD, IQANK1, CXCL8, CCDC170, TRPV6, CALB2, TNIP3, PLA2G4F, C1QL4, KCTD19, PDE4A, UGT1A10, CA1, SBK3, ZNF648, NT5DC4, SLC6A19, A4GNT, ADGRB2, HOXB3, CD1E, DSCAML1, MBOAT2, SMIM10, CSN2, MAGEA10, MMP11, CHRND, KCNH2, PNMT, EDNRA, CNDP1, GGH, NUDT11, FNDC1, KIF1A, NBPF4, GPRC5A, BRS3, CIMIP4, BICD1, PGM2L1, CCDC169, CYP26A1, MAT1A, DNAJC5G, SULT1C3, RCOR2, B3GAT1, SHISA2, IGSF23, C12orf75, KCNV1, LRRC52, TMEM82, ZIK1, GCDH, CLDN4, NCAM1, RGS17, VANGL2, MT1H, CHRNA9, NXNL2, WDFY4, KLHL30, ZNF66, TGFBR3L, CD1B, SALL2, SVOPL, PLAAT1, NLGN1, ATP6V0E2, PRDM5, KIRREL2, GPT2, LIMK1, KRT80, HACD1, PCDHA11, DRGX, VGLL1, MDFIC2, CDC20B, FABP4, ZMYND12, MT1G, GNRH2, PCDHA6, NRG3, PLCB4, MGAM, GPX8, GALNT3, SERPINB5, BBOX1, CCR4, ADD2, GRM1, FXYD3, SNTG1, HSPB3, GFPT2, BCAS1, SLC7A3, CCDC185, HBA2, CPA2, GPRIN3, SYCP2, CCL26, ARL4C, NAGS, KRT7, VWA2, CCNI2, FABP6, GABBR1, H1-2, DCDC2C, PFKP, CSF3R, BANK1, HOXA6, ST3GAL6, CACNA2D1, FIBCD1, CDH11, APOC3, GLP1R, EPHB6, LYZL2, DLEU7, RPS6KA6, ATP1A1, RAB25, ATP1A4, OR13A1, GAL3ST1, TM7SF2, FETUB, MSX2, CD24, GOLGA6B, HOXD1, CT55, TMEM119, PLGLB2, PABPC5, TMEM202, GRHPR, OTOG, H4C11, FLRT2, RASSF8, RYR2, CYP2C8, RNASE2, INAVA, FREM1, SLC45A4, PDGFRA, CHST4, SSTR5, LOC102724652, COL9A2, COL28A1, MARCHF10, SLC1A2, CHST6, DZIP1L, RHOXF2, CSN3, CRTAC1, LPAR1, PRSS22, TNFSF4, CARD11, TAF4B, NPTX2, MME, LOXL4, ZC3HAV1L, INSL6, FZD1, LYPD6, ZNF695, PRSS35, PRKCG, B4GALNT4, REG1B, NEURL3, SPOCK3, LHFPL5, LAMC2, CAVIN4, PIWIL3, PRR27, SYNGR3, HGF, AGXT2, IMPG1, TUBB8, CES4A, BRINP1, PRAMEF15, ACSM6, APCDD1L, RBP7, VEGFD, UAP1L1, CCDC60, RLN3, GPR141, ODAM, FCGR2C, SLC25A47, SPARCL1, LUM, GTSE1, RNF223, GULP1, SPATA31C2, MFSD2A, PPP1R9A, BCL2L15, PCDHGA11, DYNC1I1, DNAJA4, KCNQ2, TMEM100, HEPACAM, GUCY2F, LSAMP, UPP2, PCDHAC2, TRIM17, KCTD8, DDR1, DDIT4L, FGD6, KRT1, SGPP2, ARSJ, PTK7, CHADL, CHRNA1, CD300LG, DRC11, HBA1, ATP12A, MEX3A, SNAP25, UROC1, MT1E, POU3F4, CENPE, GABRA5, NPY4R, CEP126, SLC9A4, HOXC13, SH2D5, TREM1, ENO2, PLA2G2C, NANOGP8, PURG, ERVMER34-1, SDK1, PRAMEF11, HKDC1, NXPH2, MYOF, RASGRF1, TGM5, HPD, MST1R, UNC5C, EDIL3, HDC, MUC2, ALDH6A1, RORB, GFRA3, ANKRD33B, PDGFRL, CMKLR2, SBK2, RIPPLY1, KRT75, FOXB1, MS4A15, SYT14, AOX1, AHNAK2, ANG, PRDM16, CLEC2L, RBP4, MT1A, ANXA13, ZNF880, CHRNA6, BPIFB1, FER1L6, KRT40, TFAP2C, KIF23, SLC6A14, EPHB3, PGLYRP4, KRT4, RNF43, CALHM3, WNT10B, CYP3A4, HES7, PPP2R2C, TMEM179, PLAUR, PAEP, SLC16A3, MMP12, RBP1, PDE1C, AMPH, RTL8B, CAPN8, FBXL13, CCDC78, KCND3, MTUS2, TESC, RUNDC3B, PRKX, GRIN2A, RAB3D, TPBGL, SPATA46, PAX9, RBMXL2, ROR2, SYT16, ACTN2, FHOD3, SULT4A1, KRT2, OTC, ZNF90, HP, B4GALNT2, HDGFL1, SCEL, RAB9B, PLXDC1, SHC4, LIPI, ZNF365, PKIA, LHX8, CYS1, TRPV5, ZNF280B, EPHA10, ASNS, FMNL2, CLDN10, IL36RN
